Paper: PMC11461730 (part 3 of 3)
Source: Rummagene, which extracts columns of genes from supplementary tables. Genes are given as human symbols even where the study used another organism, and not in the table's order.

Column: 18_2024_5457_MOESM10_ESM.xlsx-Table_S5A-Unnamed_3
Genes (499): CHORDC1 MRPL39 TBC1D4 BCO2 CORO1C GARS1 RAP1B BKGD OSTC SEC11C RBM47 LAMP2 PLAU YAF2 TTC4 SEPTIN7 SYNGR1 GOSR1 ZC3H8 DNAJC3 HIGD2A COPA CYB5B SORD DCTN2 NDUFB7 COX17 ZNF614 CHMP5 ATP6V0B MPZL2 CLIC4 FBXO3 ACAT1 EIF2S1 SOAT1 VSIG10L SAP18 KPNA1 FLNB YWHAZ HMGCR ARPC5 H1-3 FAM76A MYOF ARCN1 RPIA DERA NBR1 NANS CFL2 MSN CEBPD COBLL1 TARS1 COX4I1 ACER3 MAP4 PRDX2 COMMD8 GNPDA1 FUNDC2 CD47 IDH3A BZW2 SMU1 WARS1 ETF1 TFRC CCL17 NDUFA11 HSPA9 MSMO1 SDHD SH3BGRL3 HDDC2 MRPL19 NDUFS3 LIAS PSMB2 SRP9 CAPZA1 H1-4 SLC35B1 NAALAD2 LPO SCPEP1 TSPAN13 PIN4 SLC25A3 RAB8B SELENOF TNFRSF12A ELOVL6 HSD17B11 ST13 AP2B1 HSD17B4 CSE1L SQSTM1 TMEM14A DDX21 CIAO2A ATP2B1 RDX MRPS18B RND3 CITED1 GJB3 SRM CHP1 IDI1 RAB10 ATP5MC3 PDIA4 EMC2 MICOS13 HSPA5 TIMM8B BUD23 KIT ABHD12 P4HA1 MDH2 PTPN18 ACADM LGALS1 COMMD3 DPM2 CTSH SBDS NUDT5 OPTN PUS7 STEAP3 TUT4 PRELID1 MBTPS1 MTRES1 MRPS28 CCDC186 TEX30 YIF1A MRPS25 SNX3 WASHC3 IL6R MICU2 ARL1 USP15 NCOA3 TWF1 GGA2 SEC61B ADAM9 KRTCAP2 MTRF1 GPLD1 HSP90B1 CLIP1 TPM3 CRYZ HMGCS1 SLC7A4 SMDT1 PDCL3 SELENOT TFPI APOA1 AKAP12 GPATCH11 DIAPH3 BCAP31 RAB7B DEK SLC39A4 FN1 PPP1R14A SIRT1 ENPEP MIA3 ESD NDUFAF8 FBLN2 NDFIP1 MRPL34 PDIA3 CTSL KRT8 KIFBP DAD1 CAPZA2 NARS1 SUPT5H C18orf21 KLF5 RPS27L SH3GLB1 RPF1 ATP1A1 TKT FLT3 TEFM FCF1 AK6 MAK16 MRPL50 EIF2S2 DARS1 NDUFB3 PIGK IL6ST SPA17 ZNHIT6 PDHB COPS4 DNPH1 DDX1 RAP1A SELENOP SPIC MRPS16 ADAM10 GTF3C3 SEC14L1 PDCD5 PPHLN1 CLDN6 ANXA5 TMCO1 PRC1 CALR LGALS3 SOD2 ANKRD49 ATP5F1C PDHA1 DLD DDX52 UCHL3 ALG5 PPP6R3 SAR1B NDUFB9 CCPG1 UQCRQ MRPL57 TRMT10C PMPCB NDUFV2 DHRS7 POLR2D PRPSAP1 TMEM254 LIG1 ABHD11 LRPAP1 ATP5F1D NSF TPM4 PDCD11 S100A5 RNH1 PDCD6 DCTN3 TMED10 NFU1 PDGFRA ATP6V0D2 CTNNB1 CTSV OTX2 PON2 TAF9 S100A10 ZMPSTE24 TBCA LZIC RAB8A FYRD1 TIMM44 HSD17B12 BLOC1S2 GRAMD2B GFM1 RIMKLB TPRKB CKB EXOC1 TMEM9B PAICS DPM1 SKP1 SLC16A1 SARS1 SPCS3 IDE DLAT MRPS31 SUCLG2 EZR SMIM26 S100A14 MRPL35 KLF10 ARRDC3 POP4 IK ANXA1 ATAD1 COPS6 NDUFA8 GPX1 ATP5PB LGALS4 SERP1 TBX3 HSPB1 PHACTR4 HMMR MANF TIMM8A TXNDC9 MRPL12 VBP1 ARF5 PDCD10 CCDC127 CHCHD3 RNF181 CASP6 RBM8A PROS1 CAPG TRAFD1 NAA20 NID1 UBE2V2 SSR3 AURKAIP1 ACSL3 SEL1L LMBRD1 NOP58 SND1 MRPL47 MRPL18 MPC2 ATP5F1A AEBP2 NDUFA13 IARS1 CDC25C STAT3 UQCRFS1 SUCLA2 SLC29A1 ABCE1 MAD2L1 PPA2 YIPF6 TMOD3 SQLE CANX ATP6V0A4 RPP30 IQGAP2 PDXK KLK6 CAPRIN1 AQP3 MIX23 RAB1A HNRNPK IDH1 NAXE HYPK MKKS SLC1A3 AP2S1 TRIP4 CCDC68 CD48 NOL7 NDUFS1 SRPRA NDUFC2 CIRSR SPCS2 UQCR10 CISD2 DDIT3 MRPS10 FIS1 FDFT1 DAB2 CNIH1 KRT18 CALU ARL14EP ACO2 GHITM SLC25A5 PTPN11 TDRD1 DDX3X USP45 CNOT1 HDAC1 PSME1 CHURC1 AP1S3 KGD4 HEATR3 CALD1 COPB1 GLIPR2 ANO6 ANKMY2 ARAF MTHFD1L LASP1 MNAT1 RAB11A RBBP7 DBI EIF2A NME2 BCAS3 PTP4A2 UFC1 DSTN CLINT1 PACSIN2 TEX12 MRPS33 CTSA G3BP1 NDUFB10 DDX27 TIPRL NDUFB6 TMEM126B ATP5PO OSBPL1A GRP LIN7C PRPF38A VDAC2 GPCPD1 MRPL27 RRBP1 NDUFAF3 CPNE3 MAP1LC3B FUOM OSTF1 NDUFA6 C1QBP RALGPS2 CSRP2 AGPAT4 IFT20 GOLGB1 NDUFA10 CCDC47 LIG3 AHCYL2 ERLEC1 MRPL24 SEC61G ETHE1 AGPS EIF3J UFM1 GPRC5C IL18 KIF2C VPS35 RNASEK NDUFAB1 COX16 SNX4 ASRGL1 BAIAP2L1 LARP4 PSPH SKA1 CDC42 PET100 NUDT21 CHCHD1 ACTR3 CAMLG COX5A SRSF3 PHB1 KDELR2

Column: 18_2024_5457_MOESM10_ESM.xlsx-Table_S5A-Unnamed_4
Genes (491): UBB MTDH ASNS UBE2C SUDS3 HDDC2 EGFLAM WBP4 RPL26 IDH2 COX7A2L ZFR RTRAF CCDC167 PTPRF FKBP14 PSMA4 RRM1 PTOV1 TPI1 ID3 NANS PDGFRA SUPT16H NPY TNFAIP8 RPL34 TOP1 CKAP5 TPX2 RB1CC1 AGR2 TFAP2C EIF3F ZSWIM4 ACTN1 PLA2G10 ZNF664 RAB11A GOLGB1 TERF2IP CAPRIN1 RBX1 LHX1 SCNM1 DEK GAPDH NSG1 PKIG PDE5A SYNJ2BP SF3B2 CALR CUTA OSTC DLX5 RNF10 CENPE TAX1BP3 PSMB10 UCK1 PPIC WNT8A POLE4 XTBD1 CDK2AP1 ATP1B1 GSS IGF2BP2 SERPINF1 STX8 ANP32E C5orf15 ARL6IP4 CCDC25 SMARCA4 PTGR1 STPG4 PHACTR2 NEK6 RAB8A MAPRE1 SNAI1 SEC62 RSRC1 DPEP1 SDAD1 FDPS APBB2 PXDN TIA1 HMGB2 RABEP1 GSC MRPS28 ZNF423 FAM120B APOOL CDC5L PGK1 CFDP1 HES6 SMARCE1 KRT18 CCNI RPS27L EIF4G2 CHRD IGFBP2 ATP6V0D1 HIBCH HDGF PSMB7 FST NUCKS1 TMEM268 SERPINE2 GPX3 MFAP2 BAMBI HSBP1 AP1M2 KRT7 QPRT PARK7 CARHSP1 SPDL1 GCK BECN1 MRPL52 ANKMY2 DPYSL2 PIMREG TMED3 FZD7 EOMES ZIC2 EPB41L2 OPTN CHMP5 SCCPDH IK PCBD1 CFL2 GADD45A TXNRD1 ENY2 ECHS1 CCAR1 RWDD1 TCAF1 P4HTM DDX39B SMC2 PATJ BIRC5 ID2 TCF7 MYDGF COMMD3 MACROH2A2 WNT5B SCAND1 PRSS16 ARHGAP21 NONO WLS BUB3 OSTF1 TCERG1 HACD2 EFNA1 GRN RTN4 FNBP1L SEC61B KCNAB3 CXCR4 CHD7 DSP KMT2E RAB8B GATA2 ARL4D BCCIP GNB1 SYT10 TBL1XR1 SDC2 CCDC124 BUB1 PHIP COMMD1 PON2 UFC1 PLET1 H2AC21 RRBP1 PDIA4 TRAPPC5 FDX1 MARCKS ZNF326 SSR2 PRDX2 ANKRD39 RBP1 WDR41 TMEM230 RSPO3 NUDT7 EMB TNPO1 PTBP3 RBM10 LSM2 TUSC3 RTF2 TLN2 NGF POLR2H TAC3 GATA6 PCCB NHERF1 GPI DHX36 SFRP1 UGDH CA14 ARID3A MAP4K4 PLSCR2 MSX1 GALNT7 FAM162A RCN2 GRAMD1A ERG28 SPARC KIF23 GFPT2 MORF4L2 CMSS1 NFIC PFKL GET3 SWAP70 MIF EIF2AK4 HYI EHMT2 STAU1 CDH2 HHEX CCND2 PTMA CTNNB1 PFDN4 MACROH2A1 CYP26A1 CLDN4 TRA2A CSRP2 CIRSR TOP2B DDIT4 ROMO1 DBI REEP3 RPL17-C18orf32 HNRNPH1 ARGLU1 PCLAF TMEM106C DDX46 YWHAZ TMSB10 RPA3 BSCL2 CTSV CENPF PPP2R1B EIF4EBP2 GALNT11 SERPINH1 CLDN10 HAS2 EIF4H HAND1 MSN SRPX BCLAF1 RAB25 SH3GL2 DDX17 MAP1LC3B FAM110A SKA1 ANXA4 ICMT CETN3 ZYX PSMG4 ITGAV UCP2 GNG10 CADM1 PDCD5 UFM1 PKIA MCM2 THOC7 RIOK3 SERHL2 HSP90B1 ABHD11 TMEM50A FSCN1 NUP210 SEMA6A TMEM98 ARIH2 GAST UCHL5 SF3B1 GJA1 MND1 SELENOW SPC25 CISD2 PKDCC ARF5 USP3 PNRC2 PRTG PRRC2C GEMIN4 CRABP2 DPM1 TSPAN31 GATA4 IFT57 ERP44 DEGS1 WEE1 CRADD RAB11B TMEM183A NRP1 PLEKHA8 SMIM7 FZD3 SEPTIN7 KHDRBS1 TOPBP1 PCYT1A SNW1 TTC3 METTL21A APLNR CDX4 KRT8 CCDC34 EDF1 ERGIC2 PSME2 CST3 FN1 PLAAT3 RPL29 TM9SF3 NCAPG AGO2 CIP2A YAF2 UBA1 PSME1 HNRNPA0 VPS36 NCBP2 COPB1 IPO9 BCAS4 H2AZ2 APOA1 RSRP1 CMC1 HNRNPH3 NSMCE2 APP TM2D2 SCG5 PTP4A2 MYG1 QDPR EIF4B SREK1IP1 MORF4L1 BNIP3 DNMT1 BZW2 TERB1 RSU1 AURKB ALDH18A1 INTS13 EGFL8 PNN PRKAR1A ZC3HC1 RO60 MRPS15 ACCSL FETUB CTSL RALBP1 TGIF1 ALDH2 VMO1 NEMF CWC15 UGP2 CENPH PCDH8 NME7 ILF2 DYNC1I1 PJA1 GOLM1 PPP1CA VAT1 RPL24 MAGED1 SSRP1 SALL1 QKI KIF20A CER1 TMEM97 SH3BGRL3 CHLSN KPNA7 COLGALT1 SMARCC1 PSPC1 BCL3 MYOF SHISA5 MESP1 BMP4 ECHDC1 ARPC5 SRP19 DYM TBCA KIAA1191 VAMP4 TESC ARMC2 PREP NPM3 ESF1 PABPC1 AP2S1 HNRNPR RPS15A NSD3 HMGCS1 OAZ1 SMU1 PPA1 PBDC1 PCP4 TOP2A RAD51AP1 HNRNPD HNRNPA3 ACOX1 RACGAP1 PRXL2A LRIG3 KTN1 SAMD3 POLB HSDL2 TMEM59L MNS1 NPC2 ZNF395 PDIA3

Column: 18_2024_5457_MOESM10_ESM.xlsx-Table_S5A-Unnamed_5
Genes (497): SEC61A1 KATNA1 TUBA1B CHID1 SLC7A3 HSPH1 PSMD14 TIMM8B UBE2J2 NFE2L3 BZW2 COX16 MORF4L2 ASF1B MSMO1 SLC39A1 PITHD1 SLC25A3 SDHD ACTG1 APOE TKT SLC1A5 TMED4 MDH2 UBE2C CD9 SARAF ARPC5 APOA1 MCM7 OLA1 TMEM223 STT3A NT5C CALR BIRC5 PPP1CA LDLR SC5D RAP1B SMCHD1 DCTPP1 MARCKSL1 IDH3B WDR18 HMGCS1 RPLP0 PSMD2 CDYL DAD1 SND1 PSIP1 STOML2 ANAPC16 SMAD5 CDC16 NDUFV2 G6PC3 NME2 PIGW PRMT5 CNOT9 AAMP CNP ALAS1 REX1BD RBBP7 PRDX3 TMEM109 ACP5 MRPL43 FBL ADGRE5 IARS1 RAB34 HM13 PRDX5 SRPRB LYPLA2 UBA1 HTATIP2 SELENOF BECN1 ATP6V0D1 CIAPIN1 GTF2E2 MOSPD3 TUBG1 GAPDH CFAP20 HK1 SH3BGRL3 PUF60 MRPL28 GOT2 TMEM98 CIAO2A TUFM SHMT2 PRDX4 NDUFS8 CXXC5 PTGR1 PPA2 ACER3 DNPEP GPX4 MED30 EEF1G MRPL3 KIF22 GGA2 TPD52L2 RPP25L FIBP ATXN10 OAZ1 PLAA MKKS CA4 USO1 EXOSC3 PRKAR1A CDH3 PCLAF LPCAT3 GLRX3 VPS28 PTPN11 SIGMAR1 ID1 CNIH1 CAT RPN2 PPAT TAF9 LYAR ODAD3 QARS1 TMED1 HMGCR LTAP1 KRTCAP3 LMAN1 EXOSC4 PTP4A2 PDCD4 BZW1 RALY CCNDBP1 TMEM70 ELAVL1 SRSF7 TUBA4A DKC1 UBB CCT4 RSL1D1 HDAC2 PAICS ATG101 RBP4 EXOSC5 MLF2 SDF2 PPA1 SSRP1 SLC3A2 MRPL41 DUSP6 CERS2 MRPS11 RPS27L RNFT1 NTHL1 CDK4 TCP1 KHDRBS1 MRPL18 BUD23 PHB2 SSR2 MTHFD1 NME6 VCP PRMT1 OSGEP LUC7L DDX39B SLC39A14 CFL1 PPAN CTSC PCBD1 ACOT7 MRTO4 FDPS BCKDHB EEF1D CSE1L DERA SNX3 ATIC IMP4 P4HB PSMD11 EXOSC7 SAE1 PAFAH1B3 ACTR1A TRAP1 PPP2R1A MICAL2 SNF8 CRELD2 PRPF3 NOL7 CST6 NAA20 NPC2 MYL4 RCN2 CNOT7 RMI2 IDI1 NDUFS1 TMEM97 EMG1 FDFT1 NSFL1C PRXL2B ECHS1 MAD2L2 AS3MT UBE2A ATP5F1D SLC16A1 IDH2 MRPL9 TIPARP GPI ALAD MGME1 SCAND1 POLR1H GPX1 CYP51A1 ID3 SLC29A2 TFB2M KARS1 PSMB2 PSMD8 PTGES3 FST NME3 QPRT ARL6IP4 PPID PVALB DDOST SCCPDH SLC35B1 EMC3 SERBP1 NME4 M6PR FAAP20 DGUOK MPV17 TADA2A DNMT1 ARPC5L TMEM120A DRG2 ENOPH1 PPP1CB SEC61G SQLE TSN MRPS26 CCT5 EIF3G FMO5 S100A2 SQSTM1 CST3 SPTLC1 PGLS CSRP2 THOC3 MESD ACTB TGIF1 CYC1 SFRP1 SERP1 AKR1A1 METTL26 CD320 PARP1 KDELR2 PDIA4 FBLIM1 ASNS AUP1 PDCD5 XTBD1 LIPA ACLY KLHDC3 ARL5A PHGDH LAMP2 UCHL1 RUVBL1 ITGA6 FMC1 COPG1 TP53 TUBB6 SAMM50 DPF2 SPCS3 PPME1 LMAN2 SUMO3 MGST3 OSTC NUDC PDZD11 PSMB4 DDX24 BUB3 UTP18 EIF6 TSEN15 COPS3 KLHDC2 CUEDC2 GARS1 ANO5 HERPUD1 CNIH4 SERPINH1 BRI3BP KPNA2 ERGIC3 PXMP2 RUVBL2 ROMO1 CRABP2 PSMG4 PSMD7 NAPG DDX39A TMEM165 ATF4 NOP14 NOL10 STRAP EZR ELP5 ZFR EIF4A3 WDR77 ID2 ALDOC NDUFS2 FETUB FKBP4 NAA10 MT3 PLK1 SLC25A5 QDPR SCAMP4 PRELID1 ACSL3 EIF2B2 CTNNB1 TMEM88 CCND2 EIF4A1 RANBP1 HSPA8 SELENOT PHB1 GET1 IFI30 POLR2E PSME1 MMADHC C1QBP BAG1 RWDD1 NUDT5 TMEM47 AAAS STAU1 SPNS1 SYNGR1 OTUB1 FBXO21 RHEBL1 DDX21 LAMTOR2 SPCS2 ALDOA PFKP HMGB2 TALDO1 KRT18 PFDN6 UTP4 FNTA NDUFV1 KRT8 AHSA1 PDCL3 G3BP2 TPI1 RSU1 DCPS HACD3 RTF2 LSM2 MRPL57 SCD PSMC2 BCAP31 CDCA7 MRPL11 EDF1 VAMP5 CLDN6 SHISA5 NDUFS3 PYCR3 RAMP2 NT5C3B ZC3H15 YARS1 BAIAP2L1 CCT3 BLVRB MRPL37 TIMM50 HSPA5 ARAF SOD2 TMEM125 HARS1 OXT RALB NDUFC2 FASTKD4 ITM2B CCT7 AHCY KCNRG SURF4 TMED9 PGK1 TXNL4A COL18A1 MARS1 EBNA1BP2 RDX TUBB4B SEC13 DNPH1 DPP3 PSME2 TXNDC5 PSMC3 SLC44A4 LCK HSPA4 LBR RPS9 CHD1L CDCA2 CMBL NSDHL GUK1 PDCD6 LTA4H UBTF APRT PHF5A POLR1C POGLUT2 TSFM GSR TMEM59L

Column: 18_2024_5457_MOESM10_ESM.xlsx-Table_S5A-Unnamed_6
Genes (491): GOLM2 LXN TDRKH FAM169A LIN7C PSMB3 RNF186 TFDP2 ZFAND5 SORD IDH1 RTN4IP1 ALDH3A2 SLC4A11 CDKL2 ALDH7A1 RRP1B CYC1 UPP1 MT-CO1 CCNB1IP1 MRPL40 GPC4 UQCC3 CHEK2 LBR SFR1 RHOD SCML2 CALCOCO2 IL18 SSR4 EGLN3 HSPH1 ELP4 C1QBP REC8 DENND2C RRP15 SLC3A2 DNAJB4 SNRNP25 ZBTB44 KIF21A WWP1 MYC CDKL5 CYB561 TEAD4 PTGES3 HSPA6 MT-CO3 STMN3 CDC42EP3 IFI27 DOK5 RAB6A SLC38A5 MIS18BP1 TRMT10A MTRES1 BOK MYL1 NUDC SLC25A4 ZNHIT3 RAB34 G6PC3 LGALS1 ABTB3 APOE TDRD10 LPCAT2 RND3 ZMYND8 NDUFA8 NIBAN1 HSD17B7 G2E3 CTBP2 MRPL34 TARS1 EBNA1BP2 NGLY1 CLK1 HMCES DKC1 HK1 ATPSCKMT EFEMP1 RAB5A HHIP ATP5F1D COMTD1 MRPL24 NDUFB7 RBPMS VIM COG3 ZNF793 GLUD1 SLC7A3 PHC1 SLC39A4 SAT1 DNER ATP5PO SRM APRT MGST1 HENMT1 CCDC28B NKIRAS1 TBCD NR1H2 STEAP1 LIAS P3H4 MAPK1IP1L OGFOD1 ACOT13 RPIA TBL3 DGAT1 CFAP69 DHDH ZNF622 WDR5 NTMT1 BDNF MARVELD3 TMEM88 DNAJB1 ARL4A GCAT INTS11 RGS19 FAM89B NTHL1 VPS29 FASTKD4 MGME1 SLC1A5 DYRK3 ASS1 ZMAT5 AIMP2 LAMP2 CREB3 LSG1 PDHB ID1 COX4I1 ITM2B CD9 COXFA4L3 MRPL46 BCL2L13 UTP4 ZBTB45 GDF1 NUDCD3 RAP1B SYCP3 AVPI1 GRWD1 EEF1D STC2 ZFAND2B CLN8 DTHD1 ZBTB34 TNFSF9 MPC2 RNFT1 MPV17L2 FOLR3 DND1 TAGLN EBPL HSPA9 SAMM50 POP5 FBRSL1 L3MBTL2 UPF3B NID1 NOLC1 JADE1 MYCN RBM46 GDE1 RNF13 HELLS PHLDA2 SKIC8 SLC10A3 NDUFB9 KLF5 SDHD IFI30 ATP5MC3 BPNT1 EML4 TULP3 HESX1 HCCS CRELD2 BLVRB LSAMP PRRC1 TRAP1 COX7A1 FAM135A ELAVL1 MT-ND4 HSD17B10 UCHL3 USP48 PYCR1 LRAT ALPL CD70 COX5A USP44 OVOL2 AKIRIN1 PMAIP1 MRPL37 FUNDC2 ERBB2 PSMA5 SERP1 STK38L ANXA1 MRPS7 PRR14L PUS10 GJC1 CLDN6 SPRYD7 PPP4C SYNE4 ATF4 GSPT1 NUF2 ACVR1 ZBTB1 CORO1A ZMYM2 UBE2W AKR1A1 NUP50 TK1 RPP25L LPCAT3 PTRH2 BCAP31 RASSF5 POLR1F SIRT5 JMJD1C HSPA4 LUC7L3 IFI6 GCLM PDHX RPS21 MRPS18B CACYBP CCK BDH2 LIN37 TNRC6A TLR7 H2BC5 VMP1 NUDT5 AHI1 NUDT1 INSIG1 RESF1 UQCRQ SEC61G GFUS ATP5F1A NDUFS8 BOLL RANGRF SLC1A3 BEX4 SLFN14 C1orf21 NOSIP SURF2 CDH1 SLC25A5 TMEM242 OXT PDGFA TCP1 CHD9 MCEE CDC73 BRI3BP UBE2E2 AACS NDUFB10 SLC39A10 PRDX4 NUFIP2 SDHB TRIM24 NREP MSRB1 NFE2L3 TMEM205 SNX12 CHAC1 C5AR2 HS3ST1 PQBP1 POLR1C RFXANK TNFRSF12A COMMD5 PSIP1 BOD1L1 REC114 STARD5 EXOSC4 BBX IAH1 MRPL41 DNMT3B ZNF512B NOC4L FBXO22 SARAF SLC25A1 PAAF1 CKB TRNT1 RND1 SPR PGAP1 DTYMK MT-CYB FN3KRP SENP2 SLC20A1 PPHLN1 SAP30L PHKB IDH3G MYO5C HLTF THOP1 COPS7A MRPL43 UQCRFS1 GLRX5 SFMBT2 DUSP14 CCN2 YBEY TPMT CHCHD3 WDR53 GCNT1 DNAJB6 MCRIP2 FRS2 SEPTIN6 FSTL1 CLDN9 NSFL1C SGPP2 KIF1A PGP HERPUD1 EEF1AKMT4 SMS SLC25A33 LRRCC1 HAUS7 CPT1C ZFP2 FCGR1A TIMM44 SLC7A8 SNAP23 DKKL1 ZNRD2 MORC3 TUBA4A C5AR1 EGR1 PSME3 OXLD1 ZC3HAV1 CLTB PSMA3 REXO2 PSAT1 TLE1 ECE2 USP28 PRCP FZD5 ACER3 HIBADH SIGIRR MVD TIMM8A RBM14 GNL3 MOV10 LOX LRPPRC MT-ND3 ACTN2 FGFR4 TIMM29 TMEM62 CARS2 THOC6 EIF4EBP1 MT-ND2 PIM1 ANTKMT AAMP CYB5B ZFP36 IDH3A DNMT3A ZNHIT6 COA4 NANOG PTPMT1 CECR2 G3BP2 PITHD1 TIMM17B KAT7 CHPT1 GALK1 PROK2 NARS1 PDPN ATL2 ISYNA1 SNX3 CTSC SLC12A2 HIGD2A ORMDL3 MCM10 MSMO1 PPM1K PRR19 SLC39A14 TUBB4B MKRN1 RSL1D1 DPP7 ATP5F1C CYB5A ZNF471 TPD52L1 HSPA8 ACTC1 ATP5PF MTX2 JARID2 AKIP1 PRDX1 IQGAP1 AGPAT5 RRAGD CCN1 NDUFAF3 SARS1 ILKAP DCTPP1 SQSTM1 CHFR IARS2 PDHA1 AOPEP TASOR

Column: 18_2024_5457_MOESM10_ESM.xlsx-Table_S5A-Unnamed_7
Genes (490): CANX ADPRM ALDH7A1 LGALS3 RBM48 CDC25C NCOA4 CENPC TOP2A TMEM243 TRIML2 ATXN1L MSH6 MYL9 KPNA7 PBK RIPK4 CCDC25 EIF3J NBEAL1 ROCK1 PDE4D ARRDC3 AK7 ZAP70 NUP58 IQGAP2 DAB2 L3MBTL2 LXN JADE1 TNRC6A ZNF569 MYO3B ATR HERC5 SHOC2 ARID4A FAM234A ENAH SON DYRK1A RSRC2 AGPAT5 TRMT44 SEC62 ARL4A TENT2 STMN2 RPL27 PDHA1 THAP9 CAMTA2 CTSD NUFIP2 SNAP23 MPHOSPH8 MED27 SLC34A2 INHBA CKB EVI2B ATP6V0A1 ADGRA3 OOEP MT-ND3 MTFR1 PGD PPP1R10 AP1G1 GOLGA7 USP48 RBM5 LSG1 NDC80 MIGA1 CCDC66 ZNF296 COX7A2L NUCB1 ARFGAP3 CTBP2 RPL26 LRP2 VPS13D SFPQ SLC39A10 RPIA COIL KLF5 ANXA1 LGALS1 ZNF207 ERC2 MED12L CLSPN RPS23 HELB CAPZB MAP1B ZFP42 SLC38A2 KDM4A GLYR1 EPS15 SAFB2 KCTD3 UPF2 INHA HNRNPDL RIF1 PTPRQ MDM2 RNF13 DDX6 UGP2 DCTN4 SNRNP27 GPRC5C SERPINE2 POLDIP3 PWWP2A GPCPD1 TXNRD1 SOAT1 BOD1L1 MRPL48 NMT1 LAP3 KIF5C HHLA2 SACM1L CKS2 NAP1L4 MGA NDUFB7 YTHDC1 BAZ1B SRGN NADK2 NAV2 TMEM139 DSEL SETD2 MRPL47 CILK1 ATP6V0A2 CETN3 GABARAPL1 ZNF382 ZNF227 ANXA6 UBE2B TAF1D FOXP4 ZP2 GOT1 CTNND1 PYGL PIAS1 YWHAZ OSBPL9 STRA6 BPTF UXS1 CWF19L2 ACTG2 PIN4 ZAR1L RAD21 SRP54 SLC68A1 ESCO1 LSM7 AGFG1 PDGFRA FAM120A MYSM1 DDX17 MAPK8 ATAD5 POGZ LIG1 INO80D TMEM87B PLS1 ATP1A1 GUCA1A CAV1 DNAJC7 IGSF3 NVL SAR1A TAX1BP1 TPM1 PRPF6 ZFP36L1 KDM6A DYNC1I2 YPEL5 KIF11 HNRNPA3 PATL1 CARS1 PDAP1 DNAJB6 NAA50 FSIP1 RALBP1 CCDC167 SYNE2 PIAS2 GATA2 SPIDR TEX14 BRD8 LCORL MKRN1 XBP1 LGR4 FER XPO1 PPIP5K2 MED4 AP2B1 YY1 MT-ND1 FXR1 WASF2 VIM EIF4E3 STK38 RGS20 GGT5 KAT6B CKAP2 EPHB4 ZP3 SPIC ERBIN NEK1 PANK3 PCMTD1 MYO10 ZMYND8 EDNRA RELL1 ATG14 LYRM7 HP1BP3 CALD1 INPP1 IPO5 RPS4X DHX29 ADGRG6 SPIN1 SIN3A MYO1E COPS9 BRCA1 CDC42BPB CUL3 CENPU CDC42EP4 TFAP2C EIF4H NRDE2 SGO1 ABRAXAS1 SYCP3 ARFGEF1 UBE2G2 RPS17 CSPP1 GOLGA4 TPM4 SMARCA2 AIMP1 PLEKHF2 HAT1 PLIN2 TFPI SRBD1 PDCD10 PAGE4 NASP ZC2HC1A GMPS VPS29 MAP1LC3B AEBP2 MT-ATP8 AP3B1 MT-ND4 LPO RAB11A FBXO5 DPYS MOV10 DHX40 GRHL1 SGO2 PDLIM1 TNFAIP6 SUPT20H CDH2 GTF2I SMS LRBA INO80 PROK2 RTN4 TNRC6B PRKCI L1CAM COL15A1 NR5A2 TCF7L2 CALB1 MT-CO1 GPAT3 ALMS1 NUCKS1 RND3 PRPF39 NANOG TARDBP TMSB10 GMNN ZNHIT6 SUDS3 RPL34 SLC28A1 TNS1 MNS1 COL5A2 MT-CO2 ZNF292 HIBCH CCDC68 ANKRD11 DSTN PBDC1 SKP1 MEAF6 DCP2 FAM169A ESRRB TFDP2 USP14 SPP1 CTTNBP2NL MAGI3 PNRC2 CHD9 WSB1 MS4A8 MTCH1 RESF1 ZNHIT1 DPYSL2 CDCA7L EGLN3 NRBP1 MECP2 GLUD1 AP1S2 KIF2A PDXK RADX LAMB1 ZFYVE26 PDPN NDUFAF2 THBS4 HUWE1 LGALS4 AFF1 ZCWPW1 RPS21 DTL ACAA2 MT-CO3 AAGAB ADNP2 ATG7 FLNA MSN RBMS1 AKAP9 FUOM REST DAAM1 ZMAT2 PRSS23 COX7A1 CCDC126 MAN1A2 SMC3 RPL24 TAOK1 LUC7L3 ELOC GNPTAB JAK1 ZNF570 GOLIM4 DDX4 OTUD6B ITCH FBH1 SCAF11 EAPP CTSV ADGRV1 SASS6 TET1 KYNU POLR3B ACIN1 RPL38 AHI1 POLA1 ARPC3 HLTF USP46 PBRM1 BBX DDX42 CDC42EP3 HOMER1 DNASE1L3 ZNF462 RIOK3 TDRKH DNMT3A ZNF614 RPS15 REC114 CALML5 FXYD4 CBLL1 TMA16 ENY2 UQCC5 UBE4B PET100 KIDINS220 TIMM44 TRIP12 CTDSPL2 UBAP2 REXO2 TMEM131L CERT1 IRGQ AFDN APIP LRIF1 UBR4 NUDCD1 HSD17B11 RO60 KMT5B ALDH4A1 RPAP3 MT-ND2 ELL2 SLC25A31 SCIN NSD1 CLCN3 DNAJC9 MT-CYB DNMT3B TLE4 TBC1D23 IQGAP1 HES1 STC1 UPP1 SRGAP1 MSH2 RARRES2 NPAS2 SPC25 PPIG TMCO1 PIBF1
